Paper: PMC5944178
Source: Rummagene, which extracts columns of genes from supplementary tables. Genes are given as human symbols even where the study used another organism, and not in the table's order.

Column: 12864_2018_4737_MOESM3_ESM.xls-Additional_file_3-Unnamed_1
Caption: were associated with lipid metabolism, including 42 up-regulated and 48 down-regulated genes (Additional File **3**)  The 86 DEGs related to lipid metabolism using GO-terms analysis based on a total of 872 DEGs 45 up-regulated and 41 down-regulated. (XLS 75 kb)
Genes (78): ACER3 ACSBG2 ACSL1 ACTC1 ADCYAP1R1 ADRB3 ADTRP AGPAT3 ALDH1A1 ANXA1 APOA1 ATP11A B3GALT2 B3GNT5 CCNA2 CDS1 CERS6 CETP CISH CRHR2 CYFIP2 CYP2D6 DBI DGKE DGKH ECHS1 ECI1 EHHADH ETNK1 FABP3 FABP7 FADS2 FOXO6 FSTL3 GGT1 GOLM1 GPAM GPD2 GPX3 HPGDS IGFBP2 INSIG1 IRF1 IRS2 KIT KRT19 LCAT LHCGR LPGAT1 LRP2 LSS MAPK1 MGLL MMP1 MMP2 MSMO1 MYRF NSDHL PCTP PGR PHGDH PLCG2 PLCL2 PMP2 PTGDS PTGES2 RBP5 RXRG SCD SMAD3 SMAD6 SMPD1 SPINK7 SQLE ST3GAL5 SULT1B1 TBXAS1 TF

Column: 12864_2018_4737_MOESM1_ESM.xls-Additional_file_1-Unnamed_1
Caption: the changes in AF deposition in capons compared with controls, AF samples were obtained **1**  872 DEGs between the capon and the control chicken groups. (XLS 311 kb)
Genes (828): ABI3BP ACBD7 ACER3 ACKR4 ACKR5 ACSBG2 ACTC1 ACYP1 ADAM22 ADAMTS10 ADAMTS2 ADAMTS7 ADAMTSL3 ADAMTSL5 ADAR ADAT2 ADCYAP1R1 ADGRD1 ADGRG2 ADGRL3 ADRA2A ADRB3 ADTRP AFAP1L1 AGPAT3 AHNAK AHNAK2 AIG1 AK3 AKAP11 ALDH1A1 ALDH1A3 ALPL AMIGO2 AMY2A ANGPT2 ANKRD44 ANLN ANOS1 ANXA1 APOA1 APRT AQP1 ARAP2 ARHGAP31 ARHGAP32 ARHGAP45 ARHGDIG ARHGEF26 ARHGEF28 ARHGEF3 ARL5B ARSH ART1 ASAP1 ASB2 ASB5 ASPM ASPN ATP10B ATP11A ATP12A ATP2B4 ATP6V0D2 ATP8A1 ATRNL1 AUH B3GALT2 B3GNT5 B3GNT7 BAG2 BAMBI BBS9 BCL11A BEAN1 BIK BIRC5 BLK BRD2 BTBD9 BTK BUB1 C1QTNF2 C1QTNF7 C1S C3AR1 C7 C8G CA2 CAP2 CAPZA1 CBLB CCDC12 CCDC80 CCL4 CCN4 CCN5 CCNA2 CCR2 CCR7 CCR8 CD200R1 CD244 CD247 CD3D CD3E CD5 CD79B CD8A CD9 CDC42BPA CDCA3 CDCA8 CDH1 CDH13 CDH3 CDK1 CDKL2 CDKN1A CDON CDS1 CENPF CENPI CEP85 CERS6 CETP CGN CHAD CHCHD10 CHCHD6 CHRDL1 CHRDL2 CHST15 CIDEC CILP CISH CKAP2 CKB CLBA1 CLDN1 CLDN18 CLEC16A CLIC3 CLSTN2 CMPK2 CMTM6 CMTM7 CMYA5 CNKSR2 CNOT12 CNPY3 CNTFR CNTN1 COL12A1 COL13A1 COL16A1 COL18A1 COL22A1 COL24A1 COL4A1 COL4A2 COL6A3 COL7A1 COLQ CORO7 CP CPEB3 CPED1 CPM CPXM1 CPXM2 CPZ CRELD1 CRHR2 CRISPLD2 CRYGN CSMD2 CSNK1G1 CSRP2 CST3 CST7 CSTA CTSC CTSK CWH43 CXCL8 CXCR4 CYFIP2 CYGB CYP2D6 CYRIB CYYR1 DACH1 DACT2 DBI DENND2A DENND2B DES DGKE DGKH DHRS7 DHX58 DICER1 DIPK1C DISP1 DLGAP5 DMTN DNAJC17 DNAL1 DOCK10 DOCK11 DOCK2 DOCK3 DOCK8 DPT DRAXIN DSG2 DSP EAF1 ECHS1 ECI1 EDN1 EDN2 EGFL6 EHHADH EIF2AK2 EIF4E3 EIF4EBP1 ELF3 ELN ENDOV ENTPD2 EOMES EPB42 EPCAM EPDR1 EPHA3 EPHA8 EPN3 EPSTI1 ERCC6L ESCO2 ETNK1 ETNPPL ETV4 ETV7 EVPL EYA4 F5 FABP3 FABP7 FADS2 FAM107B FAM168A FAM20A FAM219A FAM47E-STBD1 FAM78A FCER2 FEZ1 FGF18 FGFBP1 FGFR2 FGL1 FHL2 FOXC2 FOXO6 FRMD1 FRMD3 FRMPD3 FSCN1 FSTL3 FYB1 FZD6 G0S2 GAK GALNT15 GALNT5 GAS2L3 GATA5 GCK GFPT2 GFRA2 GGT1 GINS2 GIPR GLCCI1 GLRX GLT8D2 GLUL GM2A GMEB2 GMFB GMIP GNAZ GNB4 GOLM1 GPAM GPATCH2L GPD2 GPM6B GPR171 GPR27 GPX3 GRAP GRAP2 GRID1 GRIN2A GRK3 GSTA3 GTF2H4 GUCY1A2 GZMM H1-0 HAPLN3 HAS2 HBG2 HECW1 HEPH HEYL HIVEP3 HMCN1 HNMT HORMAD1 HPD HPGD HPGDS HPX HSPB1 HSPB7 HTR1B HTRA2 HTRA3 HYCC2 ICOS ICOSLG IFI27L2 IFI35 IFIH1 IFITM5 IFNLR1 IGDCC3 IGDCC4 IGFBP2 IGFBP4 IGFBP5 IGHMBP2 IGSF10 IKZF1 IL12RB2 IL16 IL21R IL2RA IL4I1 IL7R INSIG1 INSYN2A IRF1 IRS2 ISM1 ITGA11 ITGA4 ITGA6 ITGB2 ITGB4 ITGB6 ITIH5 ITK JAK3 JAM3 JCHAIN JPH2 KCNC2 KCNJ2 KCNK5 KCNQ1 KCNQ5 KEL KIF11 KIF14 KIF20A KIF21B KIF23 KIF26A KIF2C KIF7 KIT KLF4 KLF5 KNL1 KRT14 KRT19 KRT8 LAMB1 LAMC1 LAMC3 LAPTM5 LBH LCAT LCK LCP2 LDHA LGALS1 LGALS3 LHCGR LHFPL1 LHFPL5 LIFR LMBRD2 LMNB1 LMNB2 LMOD1 LNPEP LOX LOXL2 LPAR1 LPGAT1 LPP LRG1 LRIG1 LRP2 LSAMP LSS LTBP1 LUM LYG2 MAL MAP1A MAP3K15 MAP3K8 MAPK1 MAST4 MATN3 MCM3 MCRIP2 MCTP2 MDK METRNL METTL27 MFAP5 MFSD2B MGAT5 MGAT5B MGLL MIEF1 MKI67 MMEL1 MMP1 MMP17 MMP2 MMP23B MOV10 MOXD1 MPI MPP2 MPZL1 MSC MSLN MSMO1 MSN MSTO1 MT4 MTFMT MUC13 MUC5AC MUSTN1 MXRA5 MYH7 MYL9 MYO1G MYO5A MYOC MYOCD MYOF MYRF NANP NAPRT NAV2 NAV3 NCAPG NCAPG2 NCF2 NCKAP1L NDC80 NEDD9 NELL2 NF1 NFATC2 NHLRC2 NKIRAS2 NKX2-1 NLRC3 NME5 NOS1 NOTUM NOX3 NOX4 NPR3 NR4A2 NRK NSD2 NSDHL NSMF NT5DC2 NT5M NTN1 NUP210 NUSAP1 NWD2 OAF OGFRL1 OGN OLFML1 OLFML3 ONECUT3 OPRL1 ORAI1 ORMDL1 OSGIN1 OSR1 OSR2 OTUD1 P2RX1 P2RX5 P2RY11 P4HA3 PAK5 PANK3 PARP12 PARP9 PARVA PATL2 PCDHA11 PCMTD2 PCOLCE2 PCTP PDCD7 PDE9A PDGFRL PDLIM3 PDLIM7 PDZRN4 PEBP1 PGR PHACTR1 PHC3 PHF11 PHGDH PHYHIPL PI16 PIAS4 PIGR PIH1D2 PKIA PLAAT1 PLAGL1 PLCB1 PLCG2 PLCL2 PLEK2 PLEKHD1 PLEKHN1 PLEKHS1 PLK4 PLXDC1 PLXNC1 PMP2 PMP22 PMVK PODN POF1B POLR2L PPM1F PPP1R17 PPP1R27 PPP1R36 PPP1R9A PRDM8 PREX1 PRF1 PRG4 PRKCH PRKX PROCR PRRX1 PSD PSD2 PTBP3 PTGDS PTGES2 PTN PTPN14 PTPN21 PTPN7 PTPRC PTPRF PXDN PXDNL PXK PYCR3 QPCT RAB37 RAB3B RAB7B RAC2 RACGAP1 RARRES1 RASEF RASGEF1A RASGEF1B RASGRF1 RASSF5 RBM38 RBP5 RCAN1 RCC1 RDH10 RFESD RGCC RGS2 RGS9 RHAG RHD RHOU RHPN2 RILP RIMS1 RNF213 RO60 RPAIN RPS6KA3 RRAD RRM2 RSAD2 RSPO2 RTKN2 RTTN RUNX1 RUNX3 RXRG SACK1H SAMD12 SAMSN1 SCARA5 SCD SCEL SCIN SCNN1A SCTR SCUBE2 SDSL SEC14L5 SELE SEMA3B SEMA3C SEMA3D SEMA6D SERPINB2 SERPINE2 SERPINF1 SERPINF2 SESN3 SESTD1 SFRP2 SFXN1 SFXN5 SH2D1A SH3GL3 SH3TC1 SHROOM3 SIPA1L2 SIX1 SLBP SLC10A7 SLC11A1 SLC1A4 SLC1A6 SLC23A2 SLC24A3 SLC25A30 SLC25A33 SLC25A37 SLC26A4 SLC26A9 SLC35E4 SLC38A1 SLC4A4 SLC4A8 SLC5A3 SLC6A4 SLCO2A1 SLCO4A1 SMAD3 SMAD6 SMC2 SMOC1 SMOC2 SMPD1 SMPDL3A SMYD5 SNRNP25 SNX10 SOD3 SOST SPECC1L SPEG SPINK7 SPON2 SPP1 SPRED2 SPRY2 SPRY3 SPTB SQLE SREBF2 SRGN ST3GAL5 ST6GALNAC2 STARD13 STAT1 STAT2 STAT4 STIM2 STK17B STK32A STK39 STMN1 STOML1 STOX2 STXBP5 SULF2 SULT1B1 SULT1E1 SYNGR3 SYT12 SYTL3 TADA1 TAGAP TAGLN TBC1D5 TBXAS1 TCEA3 TCF4 TDRD7 TEAD1 TEF TENM3 TESK1 TF TGM4 THSD4 TIAM1 TIMCC TIMM21 TLCD3A TM4SF19 TMC3 TMC5 TMEM132B TMEM132E TMEM200C TMEM243 TMEM245 TMEM26 TMEM45A TMEM72 TNC TNFRSF11B TNFSF13B TNFSF8 TOP1MT TOP2A TPD52L1 TPST1 TPX2 TRABD2B TRAF3 TRAF4 TRAFD1 TRAT1 TRIM29 TRPM6 TRPS1 TSKU TSPO2 TTBK2 TTC31 TTC9 TTYH3 TUBAL3 TUBB2A TUFT1 UAP1 UBASH3A UBASH3B UBE2L6 UGGT2 UNC13D UNC5D UPK1B USF3 USP43 VASN VEGFD VILL VPS13A VPS13C VTN VWA1 WDFY4 WDR13 WDR31 WDR6 WDR74 WIF1 WIPF1 WIPF3 WNT16 WNT4 WNT5A WT1 XRN1 ZAP70 ZBTB37 ZC2HC1A ZFPM1 ZFYVE28 ZP1
